Source: Rummagene, which extracts columns of genes from supplementary tables. Genes are given as human symbols even where the study used another organism, and not in the table's order.

Genes (8): ACTB, GAPDH, FOXD1, FN1, C3, ITGA8, IL6, ACTA2
Column: Table1.docx-1-Gene_name

Genes (7): ACTA2, FOXD1, ACTB, C3, IL6, ITGA8, FN1
Column: Table1.docx-2-Gene_name

Paper: PMC12685827
